Paper: PMC7203869
Gene lists read by software from the paper's tables and supplementary files (Rummagene). Names were converted to human gene symbols, whatever the organism studied; row order is not kept.

Column: 12864_2020_Article_6757.nxml--Unnamed_11
Caption: Furthermore, there were **1**  The co-differentially expressed genes between LD and AA tissuesGNA12AUTS2XAB2RGMBPRKCAACADLELOVL7HIF1AACACBSCDFASNSMAD1SIRT1MAP 4 K1ZNF41LPL
Genes (15): ACACB ACADL AUTS2 ELOVL7 FASN GNA12 HIF1A LPL PRKCA RGMB SCD SIRT1 SMAD1 XAB2 ZNF41

Column: 12864_2020_6757_MOESM4_ESM.xlsx-DEGs-Unnamed_7
Caption: were found, of which 44 were downregulated and 105 were upregulated (Fig. 2a, Table **S5**)  Additional file 4: Table S5. Differentially expressed genes during LD and AA development, and GO enrichment and KEGG pathway analysis for differential expression genes
Genes (129): A2M ABHD13 ACACB ACADL AKAP11 ANKIB1 AOC1 ARHGAP12 ARHGEF18 ATP2A2 ATP2B4 AUTS2 BACH2 C19orf47 C1S C2 CCDC25 CCL16 CELF1 CERS5 CHD9 COL4A6 COL6A3 CYP1A1 DDB1 DENND2A DNMT1 ECM1 EIF3A EIF3L ELOVL7 ENO3 F13A1 FABP3 FAM13B FASN FAT4 FCGRT FES FGFR1 FN1 FNIP2 FRYL GAPVD1 GATAD2B GNA12 GNAS GPAM GTF3C2 HERC1 HIF1A HRH1 HSPA1B ICAM1 IL1R1 IL2RB IRAG1 IRAK1 ITGA1 JAK3 KMT2C KTN1 LONRF3 LPL LRRN4CL MAP2K4 MAP4K1 MCAM MCU MFHAS1 MRPS18A MSN MXRA7 NCOA6 NDFIP2 NFATC3 NRP2 ODF2 PCYT1A PDE3A PEAK1 PHC1 PLXNB2 PRKCA PRPF18 PRUNE2 PSD3 PTEN QRICH1 RGMB RLIM RNF121 RNF157 RNF20 ROCK1 RPS6KA3 RUNX2 SCAI SCARA5 SCD SIRT1 SKIC8 SLC24A3 SMAD1 SOS2 SPPL2A STAR SYNE3 TAB1 TAOK1 TEAD1 TGS1 TIAL1 TLE3 TM9SF4 TMEM106B TNNT3 TNXB TRARG1 TWSG1 USP1 VIT VSTM4 WIPF3 WWC3 XAB2 ZNF41 ZNF76 ZSCAN20

Column: 12864_2020_6757_MOESM4_ESM.xlsx-DEGs-Unnamed_16
Genes (66): ABL1 ACACB ACADL ACTR5 ADCYAP1R1 ADNP2 ATXN2L AUTS2 BIRC2 COL3A1 CTCF DMXL2 ELOVL7 FASN FAXC FLNA GMEB1 GRK5 GUCY1A1 HACE1 HIF1A HIF3A HIVEP3 KDM4B LPL LRRC8B LTF MACF1 MAP4K1 MAPKAPK2 NR1H2 NR2C2 NR3C1 OCIAD1 PDCD2 PDE8B PIEZO2 PPARG PPRC1 PRKCA PTGFRN PTPRT RAB6A RGMB SCD SCD5 SIRT1 SMAD1 SMS SOX13 SPRY3 SREBF1 TACC2 TASOR2 TBC1D16 TECPR2 TENM4 TTBK2 UVSSA VPS8 XAB2 ZBTB37 ZFHX4 ZNF41 ZNF618 ZNF740

Column: 12864_2020_6757_MOESM5_ESM.xlsx-antisense_lncRNAs-Unnamed_2
Caption: 3214 (1487) showed the most positively (negatively) correlated co-expressed with 4142 trans-acting lncRNAs (Table **S6**)  Additional file 5: Table S6. The targets prediction of lncRNAs and the differentially expressed lncRNAs during LD and AA development
Genes (276): ABCB7 ABHD16B ABLIM3 ACTL6B ADGRL1 ADH4 AFAP1L1 AGRP AIG1 AK5 AK9 ALDH2 ALOX12 ALX3 APPL1 AQP11 ARHGEF25 ARMC2 ARRB2 ASTL ATG7 ATP13A5 ATP1A4 ATP2B3 ATP6V0D1 ATP6V0D2 ATP9B AZGP1 BBS5 BOD1 CACNA1E CALM1 CAMTA2 CASKIN1 CCDC12 CCDC13 CCDC54 CCDC71 CCNI CCNL2 CCR7 CD160 CDHR3 CDK13 CEP85L CFAP52 CHD4 CHD8 CHDH CIT CLCA2 CLDND2 CLSTN2 CPAMD8 CPB1 CTCFL CTNS CTSW DCTN6 DDAH1 DIO2 DNAJB14 DRC11L DRD3 DTNB EIF2S2 EP300 EPN3 ERLN ESRRB EXOSC7 FABP3 FAM149A FAM184B FBXO17 FBXO21 FBXO33 FGF1 FGF2 FGF23 FGGY FIBCD1 FMO4 FRY G6PC1 GALNT12 GALNT9 GAPDHS GDA GJB4 GNA14 GPI GPRC5C GRHL3 GSC GTF2A2 GUCY2D HEATR5A HERC6 HOXB3 HOXC12 HYAL4 IBTK IGSF23 IL13 IL17C IL2RA ILDR2 INPP5A IRX1 ITPR1 KBTBD8 KCNG1 KCNK16 KCNRG KDM7A KIAA2013 KIF22 KIF4A KIF9 KIRREL1 KIRREL3 KLHL35 LDB2 LMOD2 LPL LRRC41 LRRC74B LY6D MAGI3 MCF2L2 MCTP1 MIEF1 MON2 MPP7 MRPS25 MRTFB MSC MTHFD1L MTUS2 MYBPH MYCBPAP MYLK2 MYO1H MYOT MYOZ2 MZF1 NMNAT2 NNAT NOSTRIN NPAS3 NR2F2 NRGN NUBP2 NUDT15 NYNRIN ORC1 OXTR PARP11 PATL1 PBX4 PCLO PDE8A PDLIM2 PFKP PHF5A PHOX2A PIP5K1B PIRT PLCH2 PLCXD1 PLEKHA5 PLPPR3 PLS1 PNPT1 POU3F1 PPFIA3 PRAM1 PRAP1 PRCD PRR15 PRRC1 PRUNE2 PSCA PSMC4 PSMD12 PSMD6 PSMG2 PTPN22 PTPN7 PTPRN2 PVRIG PWP1 QRICH2 RAB19 RAD51D RASGEF1A RBFOX2 RGS1 RGS13 RGS21 RHOF RIN2 RMND1 RNF41 ROS1 RPL3L RPS6KA1 RSPH3 RTKN RTL1 S1PR5 SCARB1 SCGB1A1 SCRG1 SEC14L2 SERPINE3 SHANK3 SKAP2 SLC13A4 SLC16A4 SLC18B1 SLC26A9 SLC4A11 SLC6A20 SLC8A1 SMC5 SMG6 SMLR1 SMTNL1 SNAI1 SNTA1 SNX19 SPAG7 SPIB SPIRE2 SSC4D SUPT16H SYNPO2 TAGAP TCHH TECPR2 TEDDM1 TMEM150B TMEM170B TMEM266 TMPRSS9 TNFRSF11B TNFRSF1A TNFSF8 TNK1 TNNC1 TNS4 TOPORS TRAF3IP2 TRIM17 TRNAU1AP TRPM3 TSSK2 TTC32 TULP1 UHRF1 USP13 USP38 VSIG8 VTCN1 WDR72 WDR81 WIF1 WNT5B ZC3H12B ZDHHC12 ZFR2 ZNF184 ZNHIT1 ZSWIM4
